Gene lists read by software from the paper's tables and supplementary files (Rummagene). Names were converted to human gene symbols, whatever the organism studied; row order is not kept.

Genes (8): EDNRB, MC5R, MC3R, MC2R, MC1R, MCHR1, MC4R, MCHR2
Column: ijms-20-06143.nxml--Receptor
Caption: to MC1R (see Discussion for details). The results of this investigation are shown in **Table 2**  EC50 values of peptide 4 on all GPCRs tested. EC50 values were determined using eight concentrations in a range from 0.01 to 100,000 nM. EC50 on MC1R is from Table 1 and shown for comparison. For abbreviations and explanations on the various receptors see DiscussionMC1RMC2RMC3RMC4RMC5RMT1RMT2ROP1ROP2ROP3RMCH1RMCH2RETBR5-HT2AR

Paper: PMC6940745
